Paper: PMC6959567
Source: Rummagene, which extracts columns of genes from supplementary tables. Genes are given as human symbols even where the study used another organism, and not in the table's order.

Column: pone.0227606.s001.docx-0-Genes
Caption: used as an internal control for normalization. Primers used for validation are listed in **S1 Table**  Primer sequences used for real time PCR to analyse gene expression status of selected genes.(DOCX)  Click here for additional data file
Genes (15): ANXA3, ARHGAP30, BIN1, CPNE1, DEFA1, EIF2A, ERP44, FLOT2, GAPDH, KIF5B, PPM1G, RPA2, SPTA1, SPTB, TXNDC17
